Source: Rummagene, which extracts columns of genes from supplementary tables. Genes are given as human symbols even where the study used another organism, and not in the table's order.

Genes (5): DIO2 DIO3 C3 SLC25A5 C2
Column: toxics-10-00014.nxml--Sample_Code
Caption: due to the impact of human activities. Soil formation factors were identified and classified (**Table 1**)  Summary of the studied soils showing their uses, soil formation factors, horizons, and taxonomyC1C2C3D1D2D3T1T2T3

Paper: PMC8781153
